Paper: PMC12894009
Source: Rummagene, which extracts columns of genes from supplementary tables. Genes are given as human symbols even where the study used another organism, and not in the table's order.

Column: fvets-12-1732976.nxml-Table_3-Gene_name
Genes (7): GPM6B, MORN3, GAPDH, PHLDA2, CTHRC1, RPL39L, SLC9A9
